Paper: PMC10334793
Source: Rummagene, which extracts columns of genes from supplementary tables. Genes are given as human symbols even where the study used another organism, and not in the table's order.

Column: pnas.2220190120.sd01.xlsx-Dataset_S1A-Unnamed_1
Caption: Dataset S01 (XLSX)  Click here for additional data file
Genes (1629): AADACL2 AAMDC AARSD1 AASS ABCA1 ABCA7 ABCB9 ABCD4 ABHD14A ABHD5 ABI1 ABL2 ABLIM1 ABRAXAS1 ACACA ACAD10 ACBD4 ACER3 ACIN1 ACSF3 ACSL4 ACSM3 ACSS1 ACTN1 ACYP1 ADAMTS13 ADAMTS6 ADARB1 ADCY5 ADGRD1 ADGRE5 ADGRF1 ADGRF3 ADGRL1 ADGRV1 ADHFE1 ADNP AFF4 AFG1L AFMID AGA AGBL2 AGPAT5 AGTPBP1 AKAP8 AKIP1 AKR1A1 AKR1C2 AKTIP ALCAM ALDOA ALDOC ALG8 ALKBH3 ALOX12B ALOX5 ALS2CL AMMECR1L AMPD2 AMT ANAPC16 ANK1 ANK3 ANKMY1 ANKRD11 ANKRD23 ANKRD28 ANKRD35 ANKRD36 ANKRD36C ANKRD6 ANKS3 ANKS6 ANLN ANO10 ANO7 AP1G2 AP1M2 AP2M1 APBB2 APH1B APOBEC3C APP APTX ARAP2 ARHGAP17 ARHGAP18 ARHGAP22 ARHGAP23 ARHGAP27 ARHGAP28 ARHGAP44 ARHGEF10 ARHGEF12 ARHGEF37 ARHGEF38 ARHGEF39 ARHGEF7 ARID1B ARIH2 ARL16 ARL4A ARMC10 ARMC6 ARMCX5-GPRASP2 ARMH1 ARPC4-TTLL3 ARRB1 ARTN ARVCF ASAH2B ASAP2 ASB1 ASCC1 ASIC1 ASL ASXL1 ATAD2B ATE1 ATF2 ATG13 ATG4B ATG4D ATG5 ATL2 ATM ATP11B ATP13A2 ATP13A3 ATP2A3 ATP2C1 ATP5MF ATP5MK ATP6V1C2 ATP8B1 ATP8B4 ATRX ATXN2 ATXN2L ATXN7L1 B9D1 BABAM1 BAG6 BAIAP2 BAIAP2L2 BAX BBC3 BCAM BCAT2 BCL11A BCL3 BCL7B BCLAF1 BCORL1 BCS1L BDH1 BECN1 BEND3 BEND5 BICD1 BICDL1 BID BIN1 BLOC1S6 BMAL2 BOD1L1 BPHL BPNT1 BPTF BRD8 BRD9 BRF1 BRME1 BTBD2 BTBD3 C12orf56 C12orf76 C17orf58 C19orf12 C19orf47 C1orf159 C1orf52 C20orf96 C5orf63 C6orf52 C8orf44-SGK3 CABIN1 CACNB3 CADPS2 CALCRL CALD1 CAMK2G CAMTA2 CANT1 CANX CAPN3 CARD8 CARF CARM1 CASD1 CATSPER3 CATSPERB CBLC CBY1 CC2D1B CCDC112 CCDC122 CCDC125 CCDC15 CCDC157 CCDC159 CCDC169 CCDC183 CCDC191 CCDC30 CCDC43 CCDC57 CCDC7 CCDC77 CCDC78 CCDC88A CCDC90B CCDC92 CCDC9B CCNL1 CCNL2 CCNT2 CCPG1 CD44 CD47 CDC42BPA CDC42BPB CDH19 CDH24 CEACAM1 CEACAM19 CEBPZOS CELF1 CENPM CENPO CEP135 CEP162 CEP164 CEP350 CEP43 CEP44 CEP83 CERT1 CFAP157 CFAP251 CFAP43 CFAP54 CFAP68 CFAP69 CFAP70 CGNL1 CHCHD6 CHCHD7 CHD2 CHD3 CHD8 CHD9 CHEK2 CHID1 CHN1 CHTF18 CHTF8 CIBAR1 CIMIP6 CIP2A CKB CKLF CKMT2 CLASP2 CLCNKA CLDN12 CLEC18B CLMN CLN3 CLOCK CLSPN CLTA CLTCL1 CNBD2 CNN2 CNOT10 CNTNAP1 CNTRL COA8 COASY COL25A1 COL27A1 COL4A5 COL6A6 COL9A3 COMMD9 COPZ2 COQ2 COQ4 COQ6 CORO6 COX20 CPAP CPEB4 CPNE3 CPNE5 CPS1 CPTP CRACR2A CRACR2B CRAMP1 CRCP CRIM1 CROT CRTC1 CRYBG2 CRYZ CS CSF2RB CSGALNACT2 CSNK1E CSPP1 CTBP1 CTBP2 CTDSP2 CTNND1 CTPS1 CTTN CTU2 CWF19L2 CYLD CYP3A5 CYRIB D2HGDH DAG1 DALRD3 DAZAP1 DCAF6 DCAF8 DCTD DCUN1D2 DCUN1D4 DDHD1 DDO DDR1 DDX39A DDX42 DDX5 DENND1A DENND3 DFFB DGKA DGKD DGKH DGKZ DGLUCY DHRS3 DHX33 DIAPH1 DIAPH2 DICER1 DIS3 DLG2 DLG3 DMAC2 DMKN DMTF1 DNA2 DNAH1 DNAH10 DNAH14 DNAH2 DNAH7 DNAI1 DNAJA3 DNAJA4 DNAJB4 DNAJB6 DNAJC14 DNAJC2 DNAJC5 DNAJC7 DNM1L DNMT1 DNMT3A DOCK9 DONSON DPF2 DPH7 DPP8 DPP9 DPYSL4 DQX1 DRC11 DRC3 DST DSTYK DTNB DTX2 DUOX1 DUS4L DUSP22 DYNLL1 DYRK2 DYRK3 DYSF EBP ECHDC1 ECI2 ECPAS EDC3 EDN2 EDRF1 EEF1AKMT1 EEF1AKMT2 EEF1D EFCAB11 EFCAB14 EFCAB6 EFHD2 EFS EGFL7 EHBP1L1 EHHADH EHMT1 EHMT2 EIF2AK4 EIF2D EIF4A2 EIF4E2 EIF4G1 EIPR1 ELK4 ELMO2 ELMOD3 ELOC ELOVL1 ELP2 EMILIN1 EML3 ENAH ENKD1 ENTPD4 ENTR1 ENTREP3 EP400 EPB41L1 EPB41L2 EPB41L3 EPB41L4A EPN2 EPN3 EPS15L1 EPSTI1 ERBB4 ERBIN ERC1 ERCC1 ERCC2 ERI3 ERMAP ERMP1 ERP29 ESPN ESRRA ESYT2 ETV4 EVA1B EVA1C EVPLL EXD2 EXD3 EXOG EXTL3 EYA3 EZH2 FAIM FAM114A2 FAM120B FAM13A FAM13B FAM151B FAM204A FAM20A FAM221B FAM227B FAM228B FAM234A FAM3B FAM47E-STBD1 FANCL FAT3 FAXDC2 FBH1 FBLN2 FBRSL1 FBXL13 FBXL19 FBXL22 FBXO24 FBXO31 FBXO44 FBXW10B FBXW11 FER1L5 FES FGFR1 FGGY FHOD1 FIP1L1 FIS1 FIZ1 FLAD1 FLCN FLNB FLOT1 FLOT2 FMN1 FMNL1 FMR1 FNBP1 FOSB FOXJ3 FOXM1 FOXRED1 FRMD8 FUS FUZ FXR1 FYB2 FYN G3BP2 GAK GALNS GALNT14 GATAD2A GCNT1 GCNT2 GCOM1 GEMIN6 GEMIN7 GFI1B GGA1 GGCT GGT1 GIGYF2 GIN1 GK GK5 GLYATL1 GNB1 GNMT GNPTG GOLGA8N GOLIM4 GON4L GORASP1 GOSR2 GPAA1 GPALPP1 GPBP1 GPBP1L1 GPER1 GPM6A GPR107 GPRASP3 GPT2 GRAMD1C GRIK2 GRK4 GSE1 GSN GSTM1 GSTT1 GSTZ1 GTF2H2C GTPBP10 GUCD1 GUF1 GZF1 HACE1 HAUS8 HBP1 HDAC10 HDAC11 HDAC2 HDIP1 HEATR5A HECTD1 HEMK2 HERC6 HEXD HHAT HIVEP1 HM13 HMBOX1 HMGN1 HMGN3 HMOX2 HNRNPA1 HNRNPA2B1 HNRNPC HNRNPDL HNRNPH1 HNRNPH3 HNRNPR HOMEZ HOXB3 HOXC4 HP1BP3 HPF1 HPGD HPS1 HPS4 HPS5 HRAS HSCB HSD3B7 HSF4 HSP90AB1 HTR3C HTR3E HTRA2 HUWE1 HYAL3 IDE IFI44 IFT122 IFT172 IFT46 IFT80 IKBKB IL13RA1 IL17RB IL4R IL6R IMMP1L IMPA1 IMPDH1 INCA1 ING4 INPP1 INPP5F INPP5J INPP5K INTS11 INTS3 INTS8 IP6K2 IQCE IRAG2 IRF1 IRF7 ISOC2 ITGB1BP1 ITGB4 ITGB6 ITGB7 ITM2C ITPA ITPRID2 IVNS1ABP JAK2 JARID2 JMJD1C JMJD6 JMJD8 JOSD2 JPT1 KANK1 KANSL1L KAT2B KAT5 KAT6A KCNH3 KCNQ1 KCNQ4 KCTD17 KCTD9 KDM4A KDM4B KDM4C KDM5D KIAA0586 KIAA1191 KIAA1755 KIAA1958 KIF12 KIF13A KIF19 KIF1A KIF1C KIF27 KIF3A KIF9 KIN KITLG KLC1 KLHL12 KLHL17 KLHL7 KLHL8 KLK11 KMT2D KMT2E KPNA5 KRABD5 KTN1 KYAT1 L3MBTL3 L3MBTL4 LAG3 LAMP2 LARP4 LAS1L LCLAT1 LCORL LCP2 LDB3 LDHA LDLRAD1 LDLRAD4 LIMCH1 LIPG LITAF LPGAT1 LPIN2 LRGUK LRIF1 LRP2BP LRP8 LRR1 LRRC14 LRRC69 LRRC8B LRRFIP1 LRRFIP2 LRTOMT LSAMP LSM14B LTB4R2 LTBP1 LTBP3 LUC7L LUC7L3 LYPD6B LYRM1 LZTFL1 MACC1 MAD2L2 MAGOHB MALT1 MAMDC4 MAN2B1 MAP2 MAP2K5 MAP2K7 MAP3K10 MAP3K4 MAP3K7CL MAP4 MAPK10 MAPK6 MAPK8 MAPK8IP3 MAPK9 MAPKAPK5 MAPKBP1 MARK2 MAST3 MATCAP2 MAX MBD1 MBNL1 MBOAT7 MCCC2 MCEE MCM9 MCOLN3 MCRIP2 MCRS1 ME3 MEAF6 MECP2 MECR MED15 MED23 MED24 MEF2A MEF2D MEGF6 MEGF8 MEIS2 MET METTL13 METTL22 METTL26 METTL27 METTL4 METTL6 METTL8 MFF MFSD6 MFSD8 MGAM2 MGRN1 MIB2 MICAL1 MICAL2 MICOS10 MIMS1 MINDY1 MINDY3 MIS18BP1 MITD1 MKI67 MKNK1 MKRN3 MKS1 MLF2 MLLT10 MMEL1 MMP17 MMS19 MNMIP1 MOB4 MOCS1 MON2 MORC4 MOV10 MPDU1 MPDZ MPP3 MPRIP MRI1 MROH8 MRPL22 MRPL33 MRPL43 MRPL47 MRPS28 MRRF MTA1 MTAP MTCL1 MTFMT MTHFSD MTIF2 MTMR10 MTMR12 MTMR2 MTMR3 MTMR4 MTO1 MUTYH MVB12A MYCBP2 MYEF2 MYEOV MYH10 MYL6 MYNN MYO15A MYO18A MYO3B MYO5A MYO9B MYOM1 N4BP2L2 NAA16 NAA25 NAA60 NAB1 NABP1 NACA NADSYN1 NAP1L4 NAPA NARF NASP NAXD NBEAL2 NBPF15 NCAPG2 NCK1 NCK2 NCOA6 NCOR1 NDE1 NDRG2 NDST1 NDUFAF5 NDUFAF6 NDUFAF7 NDUFB5 NDUFS1 NEIL1 NEK11 NEK3 NEK6 NEO1 NETO2 NEURL1B NFASC NFAT5 NFATC3 NFE2L1 NFRKB NFX1 NFYC NGLY1 NHSL2 NIBAN2 NIBAN3 NIT2 NKAIN2 NLGN2 NLRC5 NME4 NME5 NME6 NME9 NMU NOD1 NOL3 NOP16 NOXRED1 NPM2 NPRL3 NQO2 NRCAM NRG2 NRIP3 NRSN2 NSD2 NSFL1C NSMF NSUN7 NT5C2 NT5C3A NTAN1 NTPCR NTRK1 NUDT17 NUDT22 NUDT6 NUMA1 NUP62 NUP98 OASL OBI1 OBSCN OCIAD1 OCRL OFD1 OGA OGDHL OGT OMA1 OPA1 OSBPL6 OTUD7B OXNAD1 OXR1 P2RX4 P3H4 P4HA1 P4HA2 P4HTM PABPC1L PABPC4 PACSIN2 PAK1 PAK3 PAK4 PALB2 PALM3 PAM PAOX PAPLN PAQR5 PAQR6 PARL PARP11 PARPBP PARVB PATL2 PATZ1 PBRM1 PCBP2 PCCA PCGF3 PCGF5 PCK2 PCMTD1 PCNX1 PCNX2 PCOLCE PDCD10 PDE4DIP PDE6B PDPK1 PDS5B PDXDC1 PDZK1 PEAK1 PER2 PEX1 PEX2 PEX26 PEX5 PFAS PFDN1 PFDN5 PFKFB1 PGAP1 PGAP2 PGAP3 PHF12 PHF21A PHF8 PHKB PHPT1 PHYKPL PIAS1 PICALM PIEZO1 PIF1 PIGG PIK3C3 PIK3IP1 PIKFYVE PILRB PIP4K2C PISD PKIB PKP4 PLA2G12A PLA2G4B PLA2G4C PLA2G6 PLCB2 PLD3 PLEKHA6 PLEKHG4B PLEKHG7 PLEKHM2 PLOD2 PLPP1 PLSCR1 PLSCR3 PMFBP1 PMM2 PMPCB PNPLA8 POFUT3 POGZ POLB POLG POLL POLR2J3 POMGNT1 POMT2 POR POU2AF1 PPIA PPIL3 PPIP5K2 PPM1K PPM1N PPP1CB PPP1R12B PPP1R35 PPP1R7 PPP2R2A PPP2R3C PPP3CB PPP4R3A PPP4R3B PPP6R1 PPP6R3 PRAP1 PRDX5 PREPL PRKAR2A PRKCD PRKCE PRMT7 PROM1 PROM2 PRORP PRP4K PRPF3 PRPF38B PRPSAP2 PRR5 PRRC2A PRRC2C PRRG2 PRSS16 PRSS22 PSAP PSMA6 PSMC5 PSMG4 PSPH PSTK PTAR1 PTBP1 PTBP3 PTK2 PTPN18 PTPN2 PTPN6 PTPRF PUF60 PUM1 PUS1 PXN PYCR1 R3HDM1 R3HDM2 RAB25 RAB40C RAB5B RAB8B RABGAP1L RABGGTB RAC1 RACK1 RAD1 RAD51C RAD51D RAD52 RALGPS1 RALGPS2 RALY RANBP17 RAP2C RAPGEF1 RASA4B RASGEF1B RB1CC1 RBCK1 RBFOX2 RBIS RBM15 RBM27 RBM39 RBM47 RBMXL1 RC3H2 RCC1 RCCD1 RCOR3 RECQL5 RELCH REPIN1 RERE RET REV3L REX1BD RFC2 RFC5 RFT1 RFXANK RGL3 RGP1 RGS12 RGS14 RGS3 RHBDL3 RHBG RHOC RHPN1 RIBC1 RIC3 RIDA RIMKLB RIMS3 RIPOR1 RLIM RNF121 RNF182 RNF185 RNF24 RNF38 RNF41 RNPEPL1 RO60 RPL17 RPL18 RPL5 RPL7L1 RPP14 RPRD1A RPRD2 RPS11 RPS24 RPS6KL1 RREB1 RRM2B RRP8 RSPO4 RTF2 RUFY2 RUFY3 RWDD3 SAMD11 SAMD9L SANBR SAR1B SATB1 SAXO4 SBF2 SCAF1 SCARF2 SCART1 SCNN1D SCOC SDCCAG8 SDF2 SDHAF2 SDR39U1 SEC22C SEC24C SEC31A SEC63 SELENON SEM1 SEMA4F SENP1 SERHL2 SERINC4 SERPINB8 SETD4 SETD5 SETD9 SF1 SFMBT1 SFSWAP SGO1 SGSH SGSM1 SGSM3 SH2B1 SH2D6 SH3BP2 SH3D19 SH3YL1 SHARPIN SHC1 SHMT1 SHPRH SIGIRR SIPA1L1 SIRT2 SKA1 SKP1 SLAIN2 SLAMF7 SLC12A9 SLC25A10 SLC25A12 SLC25A16 SLC25A22 SLC25A3 SLC25A48 SLC27A5 SLC29A1 SLC29A2 SLC2A4RG SLC2A8 SLC35A3 SLC35B1 SLC37A4 SLC38A1 SLC38A5 SLC38A6 SLC38A9 SLC43A1 SLC44A3 SLC50A1 SLC66A2 SLC9B2 SLCO4A1 SLTM SLX9 SMAD2 SMARCA4 SMARCC2 SMC5 SMG7 SMIM11 SMN2 SMNDC1 SMPD4 SMTN SMUG1 SMURF2 SNAP47 SNPH SNRNP48 SNRNP70 SNRPA1 SNRPN SNU13 SNX14 SNX17 SNX22 SNX25 SNX5 SORBS1 SORBS2 SOS1 SOX13 SOX5 SP100 SP110 SPART SPATA4 SPATS2 SPDL1 SPIDR SPIN1 SPOPL SPRING1 SPTAN1 SPTBN5 SREBF1 SREK1 SRPK2 SRRM1 SRRM2 SRRT SRSF11 SRSF3 SS18 SS18L1 SSBP3 SSH1 SSX2IP ST18 ST3GAL2 ST7 STAMBP STAP2 STARD3NL STARD9 STAU2 STEAP3 STIM2 STK33 STK38L STK39 STK40 STPG1 STRADA STRBP STX16 STYK1 SUCO SVIL SYCP2 SYDE2 SYN3 SYNE2 SYNE4 SYNGR2 SYNRG SYTL1 TACC2 TAF1C TAF1D TAFA2 TAMM41 TARBP1 TASOR2 TATDN1 TBC1D32 TBC1D3F TBC1D4 TBC1D5 TBC1D7 TBCE TBL1X TBL1XR1 TBPL1 TBX3 TCERG1 TCF12 TCHP TCIRG1 TCOF1 TCP11L1 TCP11L2 TDP1 TEAD2 TEDC1 TEDC2 TELO2 TERF1 TEX22 TEX261 TEX30 TEX9 TFAP2E TFDP1 TFG TFIP11 TFPI THAP5 THEM4 THOC1 TIA1 TIAL1 TIMCC TKFC TKT TLE4 TLN2 TLR5 TM2D1 TM6SF1 TMBIM6 TMC6 TMCO4 TMEM116 TMEM144 TMEM14B TMEM14C TMEM161B TMEM169 TMEM176B TMEM177 TMEM181 TMEM185A TMEM229B TMEM230 TMEM245 TMEM25 TMEM39A TMEM62 TMEM87B TMEM9B TMPO TMPRSS13 TMTC4 TMUB2 TMX2 TNFSF13 TNK2 TNKS TNRC18 TNRC6C TNS1 TNS2 TOGARAM1 TOM1L1 TOP3B TP53INP1 TPCN1 TPD52L1 TPGS2 TPM2 TPP2 TPRA1 TPRKB TPX2 TRA2A TRA2B TRERF1 TRIM2 TRIP12 TRMT11 TRMT9B TRPV1 TSC22D2 TSGA10 TSNAXIP1 TSPAN14 TSPAN15 TSPAN32 TSR1 TTC13 TTC31 TTC39C TTL TTLL3 TTLL4 TTPAL TXNDC11 TXNL1 TXNL4A TXNRD3 TYW3 U2SURP UAP1L1 UBA1 UBA7 UBE2E3 UBE3A UBL7 UBR3 UBTF UBXN11 UBXN2B UGGT1 UGT8 UNC119 UNK UPF3A UPF3B UROS USH1C USO1 USP21 USP24 USP3 USP37 USP39 USP49 USP53 USP9Y USPL1 VARS1 VEZT VGLL4 VIPAS39 VPS13A VPS35L VPS72 VRK2 VRK3 VTI1A VWDE WAC WAPL WARS1 WASF1 WASHC5 WDPCP WDR11 WDR17 WDR27 WDR45 WDR81 WDSUB1 WIPI2 WIZ WNK1 WNK2 XIAP XPNPEP3 XPO1 YAF2 YARS1 YDJC YIF1A YIPF3 YLPM1 YPEL5 YTHDC2 YY1AP1 ZBTB20 ZC3H11A ZC3H18 ZCCHC7 ZDHHC13 ZDHHC16 ZDHHC3 ZFAND5 ZFAND6 ZFP90 ZFX ZHX3 ZKSCAN5 ZMIZ2 ZMYM5 ZMYND8 ZNF142 ZNF17 ZNF180 ZNF185 ZNF195 ZNF197 ZNF207 ZNF211 ZNF26 ZNF280D ZNF326 ZNF33B ZNF346 ZNF35 ZNF394 ZNF397 ZNF410 ZNF417 ZNF444 ZNF480 ZNF484 ZNF490 ZNF532 ZNF559-ZNF177 ZNF561 ZNF566 ZNF568 ZNF584 ZNF585A ZNF592 ZNF639 ZNF654 ZNF655 ZNF706 ZNF749 ZNF76 ZNF778 ZNF782 ZNF789 ZNF81 ZNF83 ZNF852 ZNF875 ZNG1E ZRANB2 ZSCAN20 ZSCAN30 ZUP1 ZZEF1

Column: pnas.2220190120.sd01.xlsx-Dataset_S1B-Unnamed_1
Caption: Dataset S01 (XLSX)  Click here for additional data file
Genes (1248): AACS AARS2 ABCA7 ABCB10 ABCB4 ABCC10 ABCC2 ABCD4 ABCG5 ABHD12 ABHD5 ABLIM1 ABR ACAA1 ACAD11 ACAD8 ACADVL ACAP3 ACLY ACOX2 ACOX3 ACSL3 ACSS2 ACSS3 ACTMAP ACYP2 ADAMTS6 ADCK1 ADGRG6 ADGRV1 ADH4 ADH6 ADISSP AFDN AFG1L AFMID AFP AGBL2 AGPS AGTRAP AGXT AHI1 AHSG AKR1A1 AKT2 ALAS1 ALB ALDH1L1 ALDH4A1 ALG1 ALG11 ALG3 ALKBH6 AMBP AMPD2 ANGPTL1 ANGPTL3 ANKMY1 ANKRD13D ANKRD36 ANKRD36C ANXA11 AOC3 AOPEP AP1B1 AP1G2 AP1M2 AP1S2 AP2A2 AP3S2 AP4M1 APH1A APOA2 APOC1 APOC3 APOF APOH APP AREL1 ARFGAP1 ARHGEF10L ARHGEF2 ARHGEF3 ARL1 ARMC10 ARMC9 ARMCX6 ARMH3 ASGR2 ASL ASPDH ASPHD1 ASRGL1 ASXL1 ATG13 ATG3 ATG9A ATP13A1 ATP2A1 ATP5MC1 ATP5MF ATP5PF ATP6V1H ATP7B ATXN2L ATXN7L2 AUP1 AURKA AVL9 AZIN1 B3GALNT2 B4GALNT4 BABAM2 BACC1 BAG2 BAG6 BANP BAZ1A BBIP1 BCAP29 BCAR1 BCAT1 BCL2L12 BDH1 BDH2 BECN1 BEND7 BICRAL BIRC5 BKGD BMAL2 BOD1 BOLA3 BORCS8-MEF2B BRCC3 BRD8 BRPF3 BST2 BTBD7 BUD23 C11orf52 C1RL C1orf50 C2 C20orf96 CA5A CACNA2D4 CAD CALML4 CALU CANT1 CAPN15 CARD8 CARHSP1 CASD1 CASP10 CASP8 CCDC14 CCDC159 CCDC163 CCDC18 CCDC183 CCDC47 CCDC68 CCDC88C CCL16 CCNY CD151 CD47 CDADC1 CDC14B CDC16 CDC25C CDC42BPA CDCA7L CDHR3 CDK12 CDK16 CDK5 CDK5RAP2 CDPF1 CEACAM1 CEACAM19 CELF1 CELF6 CENPE CENPI CENPV CEP164 CEP170 CEP170B CEP192 CEP41 CEP57 CEP63 CEP83 CERK CES1 CFAP298 CFAP44 CFB CHCHD7 CHD1L CHD2 CHD3 CHDH CHFR CHKB CKMT2 CLASP1 CLASRP CLCC1 CLCN6 CLDN14 CLEC16A CLK2 CLK4 CLMN CMC2 CNOT4 CNTNAP3B CNTRL COBL COBLL1 COL16A1 COL18A1 COL27A1 COL9A3 COLEC11 COLGALT1 COMMD3-BMI1 COQ9 CP CPAP CPNE1 CPT1B CRAT CRELD1 CRLS1 CS CSAD CSNK1D CTDSP2 CTSB CUL2 CUL3 CUL5 CUL9 CUTA CWF19L1 CX3CL1 CYGB CYP20A1 CYP2D6 CYP3A43 D2HGDH DCAF17 DCLRE1B DCP1A DCTD DCUN1D4 DDX50 DDX54 DEAF1 DECR2 DENND3 DENND5A DEPDC1B DESI1 DGAT2 DGCR6L DGLUCY DHODH DHRS13 DHRS2 DHX58 DHX8 DIAPH2 DLG3 DLST DMTN DMXL2 DNAAF9 DNAH1 DNAH14 DNAJB4 DNAJB6 DNAJC4 DNHD1 DNMBP DOCK6 DOT1L DPCD DPH7 DPY30 DQX1 DRC12 DRC4 DRG2 DTX2 DTX3 DUS2 DUSP16 DUSP9 DZIP3 EARS2 EDRF1 EEF1B2 EEF1D EEF1G EFHD2 EFNA1 EHBP1 EHBP1L1 EHMT1 EIF2AK4 EIF3D EIF4A2 EIF4H EIF6 ELK1 ELOC ELOVL2 ELP1 ELP2 EML4 EMSY ENKD1 ENPP3 ENTPD6 ENTREP3 EOLA2 EPB41 EPB41L1 EPB41L2 EPHX2 EPN1 EPS8L2 ERBB3 ERGIC1 ERICH1 ESPN ESYT2 ETV4 ETV5 EVA1A EVPL EXO5 EXOC3L4 F12 F2 F5 F7 FAAH FAAH2 FAAP20 FABP1 FAM111B FAM114A1 FAM133B FAM184A FAM193B FAM204A FAM234A FAM32A FANCI FANCL FAS FASTKD4 FBRSL1 FBXO25 FBXO9 FCGRT FDFT1 FDPS FDXR FER FGFR1 FGFR4 FGL1 FIP1L1 FIRRM FIS1 FKBP10 FKBP7 FLVCR2 FMO5 FN1 FN3KRP FNBP4 FNDC4 FOXM1 FOXN3 FOXP4 FREM1 FSD1L FTCD FTSJ1 FUBP3 FXYD2 FXYD6-FXYD2 FYB2 FYRD1 G2E3 GABPA GABRE GAL3ST1 GALE GALK2 GALNT13 GAPVD1 GARNL3 GAS2L3 GBA2 GCFC2 GCKR GCN1 GDAP2 GDPD5 GGA3 GGCX GGPS1 GGT1 GIN1 GIT2 GK GLT8D1 GLTPD2 GLYCTK GLYR1 GMFG GNB1 GNPAT GOLGA2 GOSR2 GPC3 GPSM2 GRB7 GREB1 GSDMB GSE1 GSTK1 GSTM3 GTF3C1 GTPBP10 GUSB HAAO HABP4 HAL HAUS4 HAUS5 HBS1L HCFC1 HDAC10 HDAC11 HDAC7 HDLBP HEATR3 HEATR6 HEMK1 HEXA HEXD HGD HGS HLF HM13 HMBOX1 HMGN3 HMGN5 HMGXB3 HNMT HNRNPA1 HNRNPA2B1 HNRNPD HNRNPH1 HNRNPH3 HP1BP3 HSD3B7 HSF1 HSF4 HSP90AB1 HSPG2 HUWE1 HYAL1 IDH3A IDS IFRD1 IFT22 IFT52 IFT56 IFT88 IGDCC3 IGF2 IGHMBP2 IGSF23 IL17RB IL17RC IL17RE IL32 IL33R IL4R ILF3 IMMP1L IMPDH2 INF2 ING5 INO80E INTS11 INTS3 INTS6 INTS9 IP6K2 IQGAP3 IQSEC1 ITCH ITGAV ITIH3 ITPR1 ITSN1 IZUMO4 KANSL3 KARS1 KCTD20 KDM1B KIAA0319L KIDINS220 KIF16B KIF1C KIF22 KIF27 KIFC3 KLF6 KLHDC4 KLHL2 KLHL24 KLHL42 KRIT1 KYAT3 LAIR2 LAMA5 LCOR LDAH LDLRAD1 LENG8 LETMD1 LGALS3 LGI4 LIG1 LIMK2 LIN52 LOXL4 LPCAT4 LPIN1 LPIN2 LRIG2 LRP8 LRRC23 LRRC45 LRRC75B LSM14A LSS LTAP1 LTB4R2 LTBP3 LTBR LUC7L LUC7L3 LYG1 LYRM1 LZTS2 LZTS3 MACF1 MACROH2A1 MAGED2 MALT1 MAN2B2 MAN2C1 MANEAL MAP2K3 MAP2K5 MAP3K7 MAP4K4 MAP4K5 MAPK12 MAPK6 MAPK8IP3 MAST3 MAT1A MATR3 MBD1 MCM8 MCRS1 MDN1 MED25 MEGF6 MEGF8 METAP1 METTL22 METTL6 MFF MFNG MGST1 MIA2 MICU1 MICU3 MIPOL1 MIX23 MLH3 MLLT10 MLX MLXIPL MMAB MNMIP1 MOGAT1 MOK MORF4L2 MPHOSPH8 MPRIP MR1 MRNIP MRPL14 MRPL52 MRPL55 MRPS15 MRPS28 MT1E MTA1 MTHFD1L MTHFD2L MTHFSD MTIF2 MTMR4 MTO1 MTSS1 MTSS2 MUTYH MVD MXI1 MYCBP2 MYD88 MYEF2 MYL5 MYL6 MYNN MYO18A MYO19 MYO6 MYO7A N4BP2 NAA40 NAALAD2 NAALADL1 NAB2 NADK NADK2 NAE1 NARF NARS2 NASP NBN NBPF1 NBPF12 NBPF3 NBR1 NCOA4 NCOR1 NCOR2 NDRG2 NDRG4 NDUFAF7 NDUFAF8 NDUFS8 NECAB3 NEDD4L NEK1 NEK11 NEMP1 NEO1 NFATC3 NFE2L1 NFRKB NFYC NIBAN2 NIPA2 NMNAT3 NOP56 NOTUM NPC1L1 NPM2 NPNT NPRL3 NR2C2 NRM NSD3 NSDHL NSMAF NSMF NSUN4 NUCB1 NUMA1 NUP210 NUP35 NUP93 NUP98 OBSL1 OCIAD1 OCRL OFD1 OGA OGFOD2 ORC2 OS9 OSGEP OXA1L P3H1 P4HA2 PABIR2 PABPC1L PACS1 PAH PAK4 PAM PAN2 PAN3 PARP6 PARPBP PATJ PAWR PAXIP1 PBRM1 PBX3 PCBP2 PCBP4 PCID2 PCK2 PCM1 PCNP PCSK6 PCYT2 PDCD11 PDE3B PDE6D PDE8A PDE9A PDIA5 PDK1 PDS5B PDSS1 PDSS2 PDXK PECR PEG3 PEX14 PEX19 PFDN5 PFDN6 PGC PGS1 PHACTR4 PHC2 PHETA1 PHF10 PHF11 PHF12 PHF19 PHKA1 PHKA2 PHLDB2 PHLDB3 PI4KB PIAS2 PIBF1 PICALM PIDD1 PIGL PIGQ PIH1D1 PILRB PIP4K2C PIP4P2 PISD PJVK PLA2G12A PLA2G6 PLBD2 PLCG1 PLD3 PLEKHA6 PLEKHM1 PLG PLSCR3 PNPLA2 PODXL2 POGLUT1 POLD1 POLG POLG2 POLK POLL POLR2J2 POLR2J3 POLR3E POLR3H POM121 POP5 POR PPARA PPARD PPHLN1 PPIP5K2 PPP1R12C PPP2R3C PPP2R5A PPP3CC PPP6R2 PQBP1 PREPL PRIMPOL PRKCD PRKD3 PRMT2 PROC PRODH2 PROM1 PRORP PROZ PRP4K PRPF3 PRPF39 PRR13 PSMB3 PSME3IP1 PSMG4 PSPC1 PSPH PTCD3 PTPN18 PTPN3 PTPN4 PTPRA PTPRS PUF60 PUM2 PXYLP1 PYCR1 QRICH2 RAB17 RAB28 RAB29 RAB30 RABEPK RAD51C RAD54B RAF1 RALY RANBP3 RANGAP1 RAP1GAP RAPGEFL1 RBCK1 RBM3 RBM38 RBM39 RBM4 RBM4B RBM6 RBSN RBX1 RCC1 RELL2 REV1 RGL2 RGN RGS5 RHBDD1 RHBDF2 RHBG RHEBL1 RHOBTB1 RIOX2 RMI1 RNASE4 RNF220 RNF31 RNF34 RNF4 RNF41 RNGTT RNH1 RPAIN RPE RPL17 RPLP0 RPS24 RPS25 RPS4Y1 RPS6KB1 RPS6KC1 RPS6KL1 RPTOR RRN3 RTKN RTN2 RUFY1 RWDD2A SAA4 SAT2 SBF2 SCAMP1 SCAMP2 SCAMP3 SCAMP5 SCAP SCART1 SCLY SCMH1 SCML2 SCNN1A SCRIB SCYL1 SDCCAG8 SEC16A SEC16B SEC31A SEMA4G SEMA6C SENP7 SERGEF SERPINA5 SERPINB9 SETD4 SETD5 SEZ6L2 SFT2D1 SFXN2 SGK2 SGO2 SH3D19 SH3YL1 SHC1 SHF SHMT2 SIMC1 SIRT1 SIRT2 SLC12A4 SLC12A7 SLC13A5 SLC17A9 SLC20A2 SLC22A25 SLC25A23 SLC25A32 SLC25A39 SLC25A42 SLC26A11 SLC29A1 SLC29A4 SLC2A14 SLC2A6 SLC2A8 SLC35B2 SLC35B3 SLC35D4 SLC35F5 SLC35H1 SLC38A9 SLC39A14 SLC3A2 SLC47A1 SLC51A SLC5A6 SLC5A9 SLC6A4 SLC7A2 SLC7A9 SLC9B2 SMARCA2 SMG5 SMG9 SMIM1 SMTN SNRNP35 SNRPN SOAT2 SORBS2 SORBS3 SP110 SP2 SPAG1 SPAG4 SPART SPATA6L SPECC1L SPEN SPG7 SPIDR SPIRE2 SPTAN1 SRC SRCAP SREBF2 SREK1IP1 SRPK1 SRRM1 SRSF10 SRSF11 SRSF4 SRSF7 SSH1 SSUH2 ST3GAL4 STARD10 STIL STK25 STK36 STK40 STRADA STX8 STYXL1 SULT1A2 SUPT20H SUPT6H SYNJ2 SYT7 TACC2 TAF15 TAF1A TANK TARBP2 TASP1 TBC1D22B TBC1D5 TBC1D8 TBCD TCEAL8 TCEAL9 TCF12 TCF20 TCF25 TCP10L TCTN1 TECPR2 TENT2 TEP1 TEPSIN TEX261 TEX264 TF TFDP1 TFPI THOC5 THTPA THYN1 TIA1 TIMM17B TIMM8B TIRAP TJAP1 TJP1 TM7SF3 TMC6 TMC7 TMED6 TMEM139 TMEM14B TMEM175 TMEM184A TMEM254 TMEM267 TMEM45A TMEM62 TMEM63A TMEM63B TMEM68 TMEM8B TMEM94 TMEM98 TMPRSS6 TMUB2 TNFSF10 TNK2 TNRC18 TNRC6A TOM1L1 TOP1MT TOP3A TOP6BL TP53BP1 TP53I3 TPCN1 TPCN2 TRAK1 TRAPPC4 TRAPPC8 TRAPPC9 TRIM16 TRIM24 TRIM25 TRIM33 TRIM39-RPP21 TRIM5 TRIM66 TRMT13 TSC22D2 TSEN2 TSPAN9 TTC13 TTC3 TTC38 TTI1 TTLL5 TTYH3 TUBG2 TUBGCP6 TULP4 TVP23C-CDRT4 TWF2 TXNRD1 TYK2 TYSND1 U2AF1L4 U2SURP UBE2J2 UBE2V1 UBE3A UBXN11 UBXN2B UFD1 UGGT1 UGGT2 UGP2 UGT2B11 UHRF2 ULK3 UNC13D UNK UPF3A UQCRQ URGCP USP15 USP21 USP34 USP37 USP38 USP39 USP4 USP45 USP54 USP7 UTRN UVRAG VAPA VCF1 VMA22 VPS13B VPS39 VRK2 VWA8 VWCE WASF1 WASHC2C WBP1 WDR20 WDR27 WDR62 WDR73 WDR77 WDR90 WHR1 WIZ WSB1 WWP2 WWTR1 XIAP XRCC3 XRN1 XRRA1 XYLB YEATS2 YIPF6 YLPM1 ZBTB48 ZC3H7B ZDBF2 ZDHHC17 ZDHHC9 ZFAND3 ZFP90 ZFYVE19 ZGRF1 ZHX3 ZIM2 ZMYM1 ZMYM3 ZMYND8 ZNF133 ZNF138 ZNF189 ZNF195 ZNF2 ZNF202 ZNF205 ZNF23 ZNF236 ZNF263 ZNF266 ZNF316 ZNF317 ZNF326 ZNF335 ZNF346 ZNF347 ZNF383 ZNF384 ZNF385B ZNF397 ZNF426 ZNF44 ZNF444 ZNF446 ZNF45 ZNF468 ZNF512 ZNF518A ZNF528 ZNF529 ZNF550 ZNF558 ZNF567 ZNF607 ZNF655 ZNF678 ZNF696 ZNF7 ZNF707 ZNF711 ZNF721 ZNF75D ZNF816 ZNF875 ZNF92 ZNG1B ZNG1F ZNRD2 ZRANB2 ZSCAN30 ZSWIM7

Column: pnas.2220190120.sd01.xlsx-Dataset_S1C-Unnamed_1
Caption: Dataset S01 (XLSX)  Click here for additional data file
Genes (918): AAK1 AAR2 ABCA2 ABCC2 ABCD4 ABLIM1 ABLIM3 ABRAXAS2 ACACB ACBD4 ACLY ACSF2 ACSL3 ACVR1 ACYP1 ADAM22 ADAMTSL4 ADAP2 ADARB1 ADAT2 ADH6 ADSS1 AFDN AGBL2 AGFG2 AGTPBP1 AHSG AIFM3 AIG1 AKAP8 AKR1C1 ALDOA ALKBH3 ALKBH6 AMD1 AMDHD1 AMDHD2 ANKRD36 ANKRD36B AP1G2 APOA2 APOC1 APOL3 APP APTX ARHGAP11B ARHGAP39 ARHGAP40 ARHGEF25 ARHGEF40 ARID5B ARMCX5-GPRASP2 ARRB2 ASAH1 ASNS ASTE1 ATAT1 ATG4B ATIC ATP6V1B1 ATXN1 ATXN2L ATXN3 AUH B3GALNT2 B4GALT4 BABAM2 BAG6 BAZ2B BBOF1 BBS2 BCAS1 BCL2L11 BCLAF1 BCORL1 BDH1 BECN1 BIVM BLTP1 BMAL2 BOK BOLA3 BPIFB2 BPTF BROX BTBD1 C15orf40 C19orf12 C2CD5 C3orf18 C6orf163 C9orf85 CA5A CAMK2G CAMTA1 CANT1 CAPN3 CAPRIN2 CARD10 CARD8 CASZ1 CBY1 CCDC163 CCDC183 CCDC32 CCDC57 CCDC66 CCDC82 CCDC88A CCDC9B CCNB1IP1 CCNI CCNT1 CCT4 CD22 CDCA2 CDHR2 CDHR3 CDIPT CDK16 CDK5RAP2 CDKL3 CDPF1 CEMIP CENPI CENPX CEP152 CEP192 CES3 CFAP68 CGGBP1 CHD1L CHID1 CHKA CHN1 CIB1 CIT CKAP2L CLASRP CLDND1 CLEC2D CLHC1 CLN8 CLSTN1 CLTCL1 CLYBL CMSS1 COL9A3 COP1 CPNE1 CPS1 CREB1 CRELD1 CREM CRIP2 CRIP3 CRLF1 CRTC1 CRYZ CSAD CSNK1D CSNK2A1 CTDNEP1 CTNND1 CXXC1 CXXC5 CYP2J2 CYP3A43 D2HGDH DCAF1 DCAF10 DCAF13 DCP1B DDHD1 DDX5 DENND10 DENND2B DFFA DGUOK DHRS2 DHRS4 DLGAP4 DMAC2 DMKN DMPK DNAJC19 DNAJC4 DNAJC5 DNASE1 DNHD1 DNMT3B DPH7 DRAM1 DTNBP1 DTX2 DUS1L DUSP18 DYDC2 E2F6 E2F7 ECHDC1 EDA EDA2R EEF1AKMT1 EEF1B2 EEF1D EHBP1L1 EHMT1 EHMT2 EIF2AK3 EIF3M EIF4A2 EIF4G1 EIF4G3 EIF6 EIPR1 ELF2 ELL2 ELMO2 ELOVL2 EML2 EML6 EMSY ENAH ENDOV ENPP3 ENTPD2 ENTPD6 EPB41L2 EPB41L5 ERBB3 ERGIC1 ESPL1 ESPN ESYT1 ETHE1 ETV4 EVC EXO5 EXOC3 EXOC3L4 EXOG EZH2 F12 F2 FAHD2A FAM107B FAM111A FAM114A2 FAM13A FAM13B FAM193B FAM222B FAM234A FANCA FANCE FASTKD4 FAXDC2 FBXW7 FDPS FGFR1 FGFR3 FGFR4 FIGNL1 FKBP7 FKBP8 FKTN FLNB FN1 FNTA FOSL1 FOXRED1 FOXRED2 FRMPD2 FSD1L GABRE GALE GALT GAPVD1 GAS2 GBA2 GCKR GFUS GGCX GGT5 GIGYF2 GIPC2 GK GLMP GMFG GMIP GNB1 GNPDA1 GOLGA3 GOPC GOSR2 GPR107 GRB10 GRIPAP1 GSPT1 GSTT1 GSTZ1 GTF2H2C GTF2I HACL1 HAL HAUS4 HCFC1R1 HDAC6 HDLBP HEATR3 HECTD1 HEMK2 HFM1 HGD HLF HM13 HMBOX1 HMCES HMGA1 HMGN3 HNMT HNRNPC HNRNPD HNRNPDL HNRNPH1 HNRNPU HOOK2 HOXD1 HPCAL1 HYAL1 HYCC2 IDH3B IFT172 IFT52 IKBKB IKZF4 IKZF5 IL17RB IL32 ILF3 INCA1 INF2 ING4 INTS11 INTS3 IP6K2 IRAK1 IST1 ITGA10 ITGA6 ITGB1BP1 IVD JADE3 KANSL3 KCTD20 KDM4A KDM6A KIAA0319L KIFC3 KIZ KLC1 KLF6 KMT2C KMT2D KRABD5 KRIT1 KYAT1 L2HGDH L3HYPDH LAMP2 LAMTOR4 LARP1B LARP4 LARS2 LATS1 LCTL LDLRAD1 LHFPL2 LLGL2 LPAR2 LPGAT1 LPP LRRC37A3 LRRC37B LRRC40 LRSAM1 LSM14A LSM5 LUC7L LUC7L3 LYRM1 MACROH2A1 MAD1L1 MAGI2 MAGOHB MAIP1 MALRD1 MAMDC4 MAMSTR MAN2C1 MAP2K5 MAP3K11 MAP4K4 MAPK12 MAPK3 MAPK9 MAPKAPK5 MARK2 MAST3 MASTL MAT1A MATR3 MBD1 MBD5 MBP MCEE MCM9 MEGF8 MELK MEMO1 METTL6 MGME1 MICAL3 MIOS MIPOL1 MISFA MIX23 MLH1 MLLT10 MLXIP MLXIPL MOGAT3 MPC1 MPZL3 MRM2 MROH8 MRPL33 MRPL48 MRPL55 MRPS18A MRPS25 MSANTD2 MSH5 MTIF2 MTMR11 MTMR12 MTRF1 MTRFR MTSS1 MTSS2 MUC19 MVB12A MX2 MYCBP2 MYL6 MYO18A MYO7A N4BP2L2 NAA25 NAALADL1 NADK NAGPA NAP1L4 NASP NAXD NBAS NBPF1 NBPF20 NCOR2 NDEL1 NDUFC1 NFATC3 NFKBIZ NFRKB NFYC NGEF NIPBL NKIRAS2 NOC4L NOL4L NONO NOS3 NPHP3 NPM2 NQO2 NR1H3 NR2C2 NRP2 NSMF NTAN1 OGFOD2 ORC4 ORM2 ORMDL3 OS9 OSR1 OXCT1 P2RX4 P2RX5 P3H4 PABPC1L PACRGL PAFAH2 PAK4 PALM2AKAP2 PANK1 PAPSS1 PAXX PCBP4 PCNP PCNT PCSK6 PCYT2 PDE4DIP PDPR PDSS2 PECR PEG3 PEX5 PEX6 PFDN1 PFDN5 PFDN6 PFKFB4 PFKL PFN1 PGAP2 PGC PHACTR4 PHF3 PHKB PHLDB1 PHOSPHO2 PHTF1 PHYHD1 PI4KB PICK1 PIGG PIGN PIH1D1 PIKFYVE PIP4K2A PIP5K1C PISD PITPNM1 PLA2G2A PLA2G6 PLCB1 PLD2 PLD3 PLEKHG2 PLEKHN1 PLXNB2 PMFBP1 PNPO POLD2 POLG2 POLL PPARA PPARD PPARGC1A PPIA PPIL2 PPM1G PPP1R12B PPP1R12C PPP2R5A PPP5C PPP6R3 PPRC1 PPT2 PQBP1 PRC1 PRKAB2 PRKACA PRKAR1B PRKD1 PRKD3 PROC PRODH2 PRP4K PRPF40A PRPSAP2 PRR11 PSEN2 PTMA PTPA PTPN18 PTPN3 PUF60 PUM2 PUS1 PXDC1 PYROXD2 RAB27A RAB28 RAB40B RAB43 RACGAP1 RAD51AP1 RALGAPA2 RALY RANBP3 RANGAP1 RAP1GAP RAPGEF5 RARS2 RASGRF2 RBCK1 RBM25 RBM28 RBM38 RBM39 RBM47 RCN3 RELL2 RHBG RHEX RHOJ RICTOR RNASEH2B RNF14 RNF24 RNF38 RNH1 RPH3AL RPL10A RPL17 RPL30 RPL7L1 RPS11 RPS24 RPS6KA3 RPS6KB2 RRAGB RREB1 RRM2 RSRC2 RTEL1 RTN2 RUFY1 RWDD3 SAT2 SCAMP5 SCLY SDC4 SDHAF4 SEC13 SEC31A SEC31B SELENBP1 SELENOP SEMA3G SEMA4G SEMA6A SEMA6C SENP7 SERGEF SERP1 SERPINA1 SERPINA11 SERPINA3 SERPINA5 SERPINF2 SEZ6L2 SF1 SFXN2 SGCB SGSM3 SH3YL1 SHANK2 SHC1 SHISA5 SIKE1 SIPA1L1 SIRPA SIX5 SKIC2 SLC13A3 SLC13A5 SLC17A9 SLC23A1 SLC25A19 SLC25A23 SLC25A29 SLC25A36 SLC28A1 SLC35A3 SLC35D2 SLC38A9 SLC39A14 SLC6A8 SMAD5 SMAD6 SMG1 SMIM7 SMO SMTN SMYD2 SNAPIN SNRNP70 SNRPC SNRPN SNTB2 SNUPN SNX5 SOAT2 SPAG4 SPATA18 SPATA7 SPG7 SPIN1 SPNS1 SPRED2 SPRING1 SPRY4 SRD5A1 SREK1IP1 SRRM1 SRSF11 SRSF2 SRSF3 SRSF7 SS18L1 SSBP4 SSR4 SSUH2 ST6GALNAC4 STARD4 STARD9 STAT6 STAU1 STEAP3 STK16 STK36 STOML2 STRN3 STX6 STXBP6 SUGCT SULT1C4 SUPT5H SYNE4 SZRD1 TAB3 TAF15 TANC1 TANK TARBP1 TASOR2 TASP1 TATDN1 TBC1D1 TBC1D13 TBCK TBKBP1 TBX3 TCEAL8 TCF12 TCF3 TCP11L1 TECR TF TFDP1 TFPI THEM4 TIAL1 TIMM50 TINAGL1 TJP1 TK2 TLE1 TLN1 TM2D1 TM7SF3 TMBIM1 TMED3 TMEM107 TMEM117 TMEM141 TMEM144 TMEM150A TMEM177 TMEM185A TMEM214 TMEM225B TMEM234 TMEM44 TMEM59 TMEM74B TNFRSF25 TNFSF13 TNK2 TNRC6B TOGARAM1 TOP3A TOP3B TOP6BL TPM1 TPX2 TRA2A TRAPPC10 TRDMT1 TRIM26 TRIO TRIP4 TRPC1 TSLIG1 TSNARE1 TSPAN5 TSPAN9 TSR2 TTC13 TTC3 TTC39C TTLL4 TUT4 TVP23C-CDRT4 TXNL4A U2AF1L4 UAP1L1 UBA7 UBAP2 UBE2B UBE2D4 UBE3C UBQLN4 UCKL1 UGGT2 UGP2 UIMC1 ULK4 UNC5CL UPK3A UQCRC2 USP13 USP3 USP54 UTRN VPS28 WARS1 WARS2 WBP1 WDR20 WDR27 WDR31 WDR59 WDR62 WIZ WNK1 WNK2 WSB1 XIAP XPC XPO1 XPO5 XRCC3 XRN2 XYLB YWHAZ YY1AP1 ZC2HC1A ZC3H11A ZCCHC8 ZCCHC9 ZDHHC16 ZDHHC21 ZDHHC7 ZFAND2B ZFAND3 ZFAND4 ZFP1 ZFP2 ZGRF1 ZIM2 ZKSCAN8 ZMAT5 ZMIZ2 ZMYM1 ZMYM2 ZMYM5 ZNF114 ZNF136 ZNF138 ZNF185 ZNF195 ZNF207 ZNF260 ZNF266 ZNF267 ZNF28 ZNF283 ZNF30 ZNF334 ZNF33A ZNF362 ZNF518A ZNF559 ZNF572 ZNF608 ZNF644 ZNF7 ZNF721 ZNF740 ZNF75A ZNF75D ZNF778 ZNF780B ZNF821 ZNF827 ZNF90 ZNF92 ZNG1E ZNHIT1 ZNHIT3 ZSWIM7 ZXDC

Column: pnas.2220190120.sd01.xlsx-Dataset_S1D-Unnamed_1
Caption: Dataset S01 (XLSX)  Click here for additional data file
Genes (113): ABCC2 ABCD4 ADH6 AFDN ALKBH6 ANKRD36 APP ATXN2L B3GALNT2 BDH1 BECN1 BMAL2 BOLA3 C1orf50 CA5A CDPF1 CEP192 CLASRP CRELD1 DHRS2 EEF1B2 EHBP1L1 ERBB3 ETV4 EXO5 F2 FASTKD4 FDPS GCKR GGCX GK GMFG GNB1 HAUS4 HMGN3 HNMT HNRNPH1 HYAL1 IFT52 INF2 INTS11 IP6K2 KANSL3 KIFC3 KRIT1 LDLRAD1 LUC7L LYRM1 MAP2K5 MAT1A MATR3 MBD1 MEGF8 MLXIPL MRPL55 MTSS2 NASP NFYC NSMF OS9 PAK4 PCBP4 PCNP PEG3 PGC PI4KB PISD PLD3 PQBP1 PRKD3 PROC PRP4K RALY RAP1GAP RBM38 RBM39 RHBG RNH1 RPL17 RTN2 SEC31A SEMA6C SERPINA5 SLC13A5 SLC39A14 SOAT2 SPAG4 SRSF11 STK36 TCEAL8 TCF12 TF TFPI TJP1 TM7SF3 TMED6 TOP3A TSPAN9 TVP23C-CDRT4 UTRN WBP1 WDR20 WIZ XIAP ZFAND3 ZGRF1 ZIM2 ZNF138 ZNF23 ZNF266 ZNF518A ZNF721 ZNF92

Column: pnas.2220190120.sd01.xlsx-Dataset_S1E-Unnamed_1
Caption: Dataset S01 (XLSX)  Click here for additional data file
Genes (130): ABHD5 ADGRV1 AFMID AGBL2 AMPD2 ANKRD36C AP1G2 APP ARMC10 ASL ASXL1 BAG6 BDH1 C20orf96 CANT1 CCDC159 CCDC183 CD47 CEACAM1 CELF1 CFAP298 CHCHD7 CKMT2 COL27A1 CPAP CS CTDSP2 DCTD DENND3 DLG3 DNAJB4 DNAJB6 DPH7 EDRF1 EEF1D EFHD2 EHBP1L1 ELOC ENTREP3 ESPN ESYT2 ETV4 FIS1 GK GSE1 HEXD HM13 HNRNPA1 HNRNPH1 HNRNPH3 HSD3B7 HSF4 INTS11 IP6K2 LDLRAD1 LTB4R2 LUC7L LUC7L3 MAPK6 MAST3 MBD1 MEGF8 MFF MPRIP MRPS28 MTA1 MTMR4 MTO1 MYL6 NASP NDUFAF7 NEK11 NEO1 NFATC3 NFE2L1 NFRKB NIBAN2 NPM2 NPRL3 NSMF NUP98 OFD1 PAK4 PBRM1 PICALM PILRB PIP4K2C PISD PLD3 PLEKHA6 PLSCR3 PPIP5K2 PRKCD PROM1 PRPF3 PSMG4 PSPH PUF60 RALY RBM39 RCC1 RHBG RPS6KL1 SDCCAG8 SEC31A SH3D19 SHC1 SLC29A1 SPART SRSF11 STRADA TACC2 TEX261 TFDP1 TIA1 TMUB2 TNK2 TTC13 UBE3A UBXN2B USP21 USP37 WASF1 XIAP ZFP90 ZNF326 ZNF346 ZNF655 ZRANB2 ZSCAN30

Column: pnas.2220190120.sd01.xlsx-Dataset_S1F-Unnamed_1
Caption: Dataset S01 (XLSX)  Click here for additional data file
Genes (102): ACBD4 AGTPBP1 ALDOA ALKBH3 APP ATG4B BPTF C19orf12 CAMK2G CANT1 CAPN3 CCDC9B CFAP68 CRYZ DDHD1 DDX5 DMKN DNAJC5 EEF1AKMT1 EIF4A2 EIPR1 EZH2 FAM114A2 FAM13A FAM13B FOXRED1 GK GPR107 GTF2H2C HECTD1 HEMK2 HNRNPC HNRNPDL HNRNPH1 INCA1 IP6K2 KDM4A KMT2D KRABD5 LAMP2 LDLRAD1 LPGAT1 LUC7L MAGOHB MAMDC4 MAPK9 MBD1 MCEE MCM9 MEGF8 MRPL33 MTMR12 MYO18A N4BP2L2 NAA25 NASP NAXD NFATC3 NSMF NTAN1 PABPC1L PAK4 PEX5 PFDN1 PFDN5 PHKB PISD PLD3 POLL PRPSAP2 PUS1 RALY RBM39 RHBG RNF24 RPL17 RPS24 RWDD3 SEC31A SF1 SNRNP70 SRRM1 SRSF11 SRSF3 SYNE4 TASOR2 TBX3 TCP11L1 TFPI TIAL1 TMEM177 TOGARAM1 TPX2 TRA2A UAP1L1 USP3 WARS1 WNK2 XIAP ZMIZ2 ZNF195 ZNF207

Column: pnas.2220190120.sd01.xlsx-Dataset_S1G-Unnamed_1
Caption: Dataset S01 (XLSX)  Click here for additional data file
Genes (17): APP GK HNRNPH1 LDLRAD1 LUC7L MBD1 MEGF8 NASP NSMF PAK4 PISD PLD3 RALY RHBG SEC31A SRSF11 XIAP
